Paper: PMC6636046
Gene lists read by software from the paper's tables and supplementary files (Rummagene). Names were converted to human gene symbols, whatever the organism studied; row order is not kept.

Column: 12859_2019_Article_2974.nxml--Protein
Caption: shown in Table 8, we analyzed our list of 15 miRNAs (Tables 9 and **10**)  Comparison of correlated targets between miRCancerdb and miRFA on protein expression levelGene namesMTOREGFR, RAD51EGFRPIK3CA
Genes (35): ATM FYN SRC YES1 NDRG1 PRKAA1 CASP3 MYH9 IRS1 FOXO3 RPS6 EIF4EBP1 INPP4B CDKN1B ASNS YWHAZ PIK3CA KDR PEA15 CDK1 YBX1 ITGA2 MSH2 MAPK14 PDCD4 EGFR JAK2 GSK3B SRSF1 CCNB1 RAD51 PTPN11 AKT1S1 MTOR LYN

Column: 12859_2019_Article_2974.nxml--Gene
Genes (15): KCND3 LONRF2 FRRS1L MGAT4C NFIB TMEM134 SIK2 MSANTD4 NTRK2 TMTC1 REV3L CNTNAP5 DCX HCN1 GABRG2
